Paper: PMC13522801
Gene lists read by software from the paper's tables and supplementary files (Rummagene). Names were converted to human gene symbols, whatever the organism studied; row order is not kept.

Column: mmc3.xlsx-TableS3_ATP7A_TFs_Cor-Gene
Genes (9): PPARG, ETV5, E2F8, FOS, POU2F1, SOX2, KLF9, ETV4, ETV1
